Source: Rummagene, which extracts columns of genes from supplementary tables. Genes are given as human symbols even where the study used another organism, and not in the table's order.

Genes (22): CCR4, CCR7, CD14, CD19, CD27, CD28, CD33, CD38, CD4, CD40LG, CD69, CD86, CD8A, CXCR3, IL10, IL17A, IL2, IL3RA, IL4, IL7R, LAG3, NCAM1
Column: 41597_2022_Article_1861.nxml--Surface_Marker
Caption: 7 minutes. PBMCs were resuspended in 70 µl of our surface antibody cocktail (Table **1**)  Mass cytometry antibody panellive/deadCD86CD19CD49bCD4CD8CD20CD38CCR4LAG3CD123CD45RACD3CD28HLA-DRCD33CD11cCD14CXCR3CD127CD27CCR7CD25CD56CD16Intracellular MarkerIL-4TNFαIFNγCD69IL-17IL-2CD40LIL-10

Paper: PMC9715645
